Paper: PMC4848453
Source: Rummagene, which extracts columns of genes from supplementary tables. Genes are given as human symbols even where the study used another organism, and not in the table's order.

Column: PPAR2016-6218637.nxml--Primer_name
Caption: allow distinction of specific products. Normalization was performed in separate reactions primer sequences in **Table 1**  Primer sequencesGRαGRβPDK4GILZp21PPARγ2C/EBPαPREF-1C/EBPβFASNSREBP1SCD1FABP4GAPDH
Genes (9): FABP4 FASN GAPDH PDK4 PPARA SCD SREBF1 TCEAL1 TSC22D3
